Paper: PMC5639760
Source: Rummagene, which extracts columns of genes from supplementary tables. Genes are given as human symbols even where the study used another organism, and not in the table's order.

Column: 12864_2017_Article_4201.nxml--Regulate
Caption: file 15: Figure S5, with an obviously sharp decrease in their upstream regions (Fig. **8**)  The fat relevant genes with DMRs located in between 120 d and 240 dFASNPVALBLSSACSF3GPER1IGFBP7ID2SH3PXD2BEGR1PEMTITGB2
Genes (18): ATP5MF, CDH2, CYP1A1, DIAPH1, DNAJB1, EGR1, FBXO32, G0S2, ISG15, KLF11, NOS1, NREP, PDK4, PRXL2B, SORBS1, TNNT2, UCP3, ZIC3

Column: 12864_2017_4201_MOESM7_ESM.docx-0-Name
Caption: predicted downstream genes (Additional file 6: Table S4) and the binding site (Additional file **7**)  The TFs binding sites predicted by JASPAR database. (DOCX 280 kb)
Genes (6): EGR1, KLF5, MLXIPL, SREBF1, SREBF2, TP53

Column: 12864_2017_4201_MOESM6_ESM.xlsx-Sheet1-Upstream_Regulator
Caption: extent change, the expression of downstream genes would vary significantly [8]. A total of 1**6**  The upstream regulators and their target genes in 120 d vs 240 d Laiwu pigs. (XLSX 11 kb)
Genes (17): CCN1, DRD2, EGR1, FGF1, GPER1, ID2, KLF5, KLF6, LDLR, MIF, MLXIPL, PLIN5, POMC, SREBF1, SREBF2, TP53, TWIST1

Column: 12864_2017_4201_MOESM2_ESM.xlsx-profile_1-Gene
Caption: using Short Time-series Expression Miner (STEM) to obtain statistically significant clustered temporal expression profiles [**2**]  The four significantly clustered profiles and the corresponding genes across four developmental stages in Laiwu pigs. A total of 10 profiles were generated and only four profiles significantly clustered across 60, 120, 240 and 400 days old in Laiwu pigs. (XLSX 76 kb)
Genes (566): ABHD3, ABL1, ACAT2, ACKR3, ACTB, ACTC1, ADAMTS16, ADAMTS2, ADAMTS4, ADAMTS5, ADAMTS9, ADAMTSL3, ADCY4, ADGRA2, ADGRG1, ADIG, ADM, ADORA3, AEBP1, AFAP1L1, AGPAT4, AKAP12, ALDH18A1, ALDH4A1, ANGPTL4, ANXA1, ANXA2, ARHGAP23, ARHGAP45, ARID5A, ARID5B, ARRDC4, ATF3, AVPI1, BACE2, BATF2, BCAR1, BCL3, BCL6B, BHLHE40, BMP1, BTG3, C1QA, C1QB, C1QC, C1QTNF5, C1QTNF6, C1R, C2, C4A, C5AR1, CACNB3, CAPN6, CASP1, CASQ2, CCDC80, CCL2, CCL21, CCL5, CCM2L, CCNB1, CCND2, CCNL1, CCR1, CCR5, CD14, CD1D, CD2, CD209, CD248, CD300C, CD38, CD3E, CD40, CD44, CD48, CD53, CD6, CD86, CDC42EP4, CDKN1A, CDKN3, CDR2L, CDT1, CEBPD, CERCAM, CFD, CFL1, CFP, CHST1, CHST2, CKAP4, CKB, CKS2, CLCF1, CLDN5, CLEC11A, CLSTN3, CMKLR1, CNN1, CNN2, COL11A1, COL14A1, COL16A1, COL18A1, COL1A2, COL3A1, COL4A1, COL4A2, COL5A1, COL5A2, COL5A3, COL6A1, COL6A2, COLGALT1, CORO1A, COX6A1, CPXM1, CREB3L1, CREB5, CREM, CRYBG3, CSF1, CSF2RB, CSRNP1, CSRP2, CST3, CTSH, CTSS, CXCR3, CXCR4, CYP21A2, CYP26B1, CYP51A1, CYTH4, DAB2, DCHS1, DEDD2, DENND2A, DHCR24, DIRAS3, DOK1, DOK2, DOP1B, DSE, DUSP10, DUSP5, EBF4, ECM1, EFHD2, EFNA1, EFS, EHD2, EHD4, ELF4, ELOVL1, EMILIN2, EMILIN3, EMP3, EPHA2, EPHB2, ERF, ETS1, ETS2, ETV6, EVA1C, EVC, EZH2, EZR, F2RL2, FADS1, FADS3, FAM111B, FBLN1, FBN3, FCER1G, FES, FGD2, FGF2, FGF21, FGF6, FGFR1, FGFR4, FGL2, FJX1, FKBP10, FKBP11, FKBP7, FMNL1, FMOD, FOLR1, FOSL2, FRAS1, FRMD6, FXYD5, G6PD, GADD45B, GALNT16, GATA2, GBP1, GEM, GFPT2, GGT1, GIMAP1, GIMAP4, GIMAP6, GIMAP8, GJA1, GJA4, GLIPR2, GLRX, GLRX5, GM2A, GNA15, GPAT3, GPC3, GPER1, GPR143, GPR4, GPRC5A, GPX7, GSDMD, GUSB, GZMB, HEG1, HES2, HES4, HES6, HIF1A, HK1, HLA-DMA, HMOX1, HNMT, HOPX, HSD17B7, HSPA13, HTRA3, ICOSLG, ID2, IER3, IFI30, IFI44L, IFRD1, IGF1, IGFBP6, IGFBP7, IGSF3, IL10RA, IL18, IL27RA, IL2RG, IMPDH1, INPP1, INSIG1, IRAK2, IRF1, IRF2BPL, IRF5, ITGA11, ITGA4, ITGA5, ITGAL, ITGAM, ITGB2, ITGB7, ITM2C, ITPRIP, JCAD, JUNB, JUP, KCNIP2, KCP, KCTD12, KDR, KERA, KIF23, KLF10, KLF16, KLF6, KLHL15, LAMB1, LARP6, LCK, LCP1, LCP2, LDLR, LFNG, LHFPL2, LIMA1, LIMD2, LIPG, LITAF, LMNA, LMTK1, LOX, LOXL1, LRRC32, LSS, LUM, LYN, LYZ, MAFF, MAN1A1, MAP3K11, MARCKS, MDFI, MEDAG, MEGF10, MEIS3, MEOX1, MGMT, MGP, MICALL2, MID1IP1, MIDN, MMP14, MMP2, MMRN1, MOB3C, MOV10, MPEG1, MRC1, MSC, MSR1, MXRA5, MYADM, MYC, MYD88, MYF5, MYL4, MYMK, NAAA, NAV1, NCF1, NCF4, NDRG1, NES, NFATC2, NFATC4, NFIL3, NFKBIE, NHERF1, NHERF2, NHSL3, NIBAN2, NKG7, NOCT, NOVA2, NPPC, NR4A1, NR4A3, OAF, OGN, OSMR, P2RY12, P3H3, P3H4, PARM1, PCDH12, PCDH17, PCK2, PCOLCE, PCOLCE2, PCSK1N, PCYOX1L, PDE4B, PDLIM4, PFKFB3, PFKL, PGD, PGRMC1, PHF11, PHF19, PHLDA1, PHLDA2, PI15, PI16, PIK3R6, PIM1, PLAU, PLAUR, PLD4, PLEKHG5, PLK2, PLOD1, PLOD3, PLTP, PMAIP1, PML, PNCK, PNP, POSTN, PPARG, PPIA, PPP1R16B, PPP1R18, PRF1, PRRX2, PTGER4, PTGS1, PTK2B, PTK7, PTPN6, PTPRC, PTPRE, PTTG1IP, PVR, PYCR1, QPCT, RAC3, RARRES2, RASSF2, RASSF5, RBP5, RCN1, RET, RGS1, RGS2, RGS4, RHOB, RHOC, RHOD, RHOH, RIN3, RIPK3, RND3, RNF122, ROBO4, RPL13, RPL13A, RPL3, RPS16, RPS6KA1, RRAD, RRBP1, RYBP, S100A10, S1PR2, SASH3, SAT1, SCARB1, SCARF2, SCIN, SDC3, SDC4, SDF2L1, SEC61B, SELPLG, SEMA3B, SEMA3F, SERPINA1, SERPINB8, SERPINE1, SGCE, SH2B3, SLC12A7, SLC15A3, SLC19A2, SLC1A4, SLC1A5, SLC22A17, SLC25A36, SLC37A2, SLC7A10, SMO, SMURF1, SOAT1, SOCS1, SOCS2, SOCS3, SOX12, SOX7, SPARC, SPI1, SPN, SPP1, SQLE, SRC, SRGN, SRPX, SRSF7, STAC, STAT1, STC2, STK17B, STX11, SUSD1, TAGLN2, TAGLN3, TALDO1, TAP1, TCAF1, TCIRG1, TEAD2, TENT5A, TENT5B, TES, TFPI2, TGFB1, TGM2, THBD, THBS1, THBS2, THBS3, THY1, TICAM1, TIE1, TIFA, TIPARP, TLCD3A, TLNRD1, TLR2, TLR4, TMEM100, TMEM119, TMEM176A, TMEM176B, TMEM88, TMSB10, TMSB15A, TNFAIP3, TNFAIP6, TNFAIP8, TNFRSF1A, TNFRSF1B, TNMD, TNNT2, TPBG, TPM4, TPPP3, TPST1, TRA2B, TRIB1, TRIM21, TRIM25, TRIM47, TSKU, TSPO, TTC7A, TTYH3, TUBB, TWIST1, TYROBP, UHRF1, UNC5B, USH1C, USP18, VASH1, VASH2, VASN, VAT1, VAV1, VCAM1, VCAN, VEGFA, VEGFC, VIM, VWA1, WDR91, WNT11, WWTR1, ZBTB10, ZBTB21, ZFP36L2, ZSWIM6, ZYX

Column: 12864_2017_4201_MOESM2_ESM.xlsx-profile_2-Gene
Genes (278): ABCA5, ABHD4, ACACB, ACADM, ACSL1, ACVR2B, ADCY2, AFG2B, AFTPH, AGO4, ALS2, AMIGO1, AMPD3, ANKRA2, ANKRD28, ANKRD33B, ANP32E, AP4E1, APC, AR, ARRDC2, ASB15, ASB4, ASH1L, ATE1, ATG14, ATL2, ATOSA, ATP1B1, ATP7A, BCAS3, BLTP1, BMS1, CA14, CAB39, CAP2, CASTOR2, CCDC160, CCDC28A, CCDC43, CCDC90B, CCN5, CENPQ, CEP162, CEP19, CEP350, CEP85, CHUK, CLIP1, CMYA5, CPEB3, CPED1, CPT1A, CREBRF, CSDE1, CSGALNACT2, CST6, CTNNAL1, CTXN3, CUL1, CYP4B1, DCAF6, DCTN4, DCUN1D1, DIAPH1, DSN1, DYRK1A, E2F3, E2F6, EBAG9, ECPAS, EDEM3, EIF4E3, EIF4G3, ELP2, ERCC6L2, FAM107A, FAM120B, FAM161A, FAM76A, FBXL4, FBXO32, FBXO40, FHL1, FHL3, FHOD1, FKBP5, FMO2, FNIP1, FSD1L, GALNT15, GANC, GCC2, GCLM, GHR, GOLGA4, GPAM, HBS1L, HEATR5A, HECTD1, HERC1, HINT3, HOXD1, HPN, HPS3, HSPB7, HTATIP2, IDE, IGFN1, IKBKG, IL6R, IMPACT, IRX3, KAT2B, KCNN1, KCNQ5, KCTD18, KIAA0232, KIAA1671, KLF11, KLF9, KLHL38, KPNA4, KPNA5, LEP, LIMK1, LIN54, LMOD3, LPIN1, LRRC2, LRRC38, LRRFIP2, MAOB, MAP4, MAPRE3, MARF1, MBLAC2, ME1, MEF2A, MOB1B, MTCL1, MTERF1, MYBPC1, N4BP2L2, NAA16, NAA25, NDRG2, NEB, NEDD4, NEK9, NFE2L1, NIPAL2, NKAIN1, NMD3, NSRP1, NUDT12, OGA, OGT, OSBPL6, P2RX6, PALB2, PALMD, PBLD, PCMTD1, PDE7B, PDIK1L, PDK4, PDLIM3, PDZRN3, PEX12, PEX2, PEX26, PGBD1, PHKA1, PHTF2, PLAA, POLI, PON3, PPP1CB, PPTC7, PRMT3, PRUNE2, PSMD11, PSMD12, PSME4, PSTPIP2, PYGO1, RAB11FIP2, RABGAP1, RAP2C, RBL1, RELL1, RFX7, RORA, RPRD1A, RPS6KB1, RRAGC, SAR1B, SCAF11, SCN4B, SDR16C5, SEMA4D, SETD7, SGCB, SH3BP5, SIX1, SLC12A2, SLC16A1, SLC22A16, SLC25A34, SLC26A6, SLC35G1, SLC38A3, SLC38A9, SLC43A2, SLC44A1, SLC60A2, SLC9A6, SMYD2, SMYD4, SNRNP35, SORBS1, SOS2, SPRY3, SQSTM1, STAMBPL1, STRIP2, TAB2, TAB3, TACC2, TCP11L1, TEAD1, TECRL, TEX9, THAP12, TMEM106B, TMEM117, TMEM145, TMEM192, TMEM209, TMEM41A, TMEM82, TMX3, TRAPPC11, TRIM24, TTBK2, TTC33, TXLNB, UBE2B, UBE2G1, UBR2, UCP3, UFL1, UGP2, UPF2, UPF3B, USP24, USP25, USP38, USP47, USP9X, USPL1, UTP11, VSIG10, WDR7, XRN1, ZBTB16, ZC3H6, ZFAND1, ZFP28, ZFP3, ZFP62, ZFP91, ZIC3, ZNF24, ZNF318, ZNF326, ZNF770

Column: 12864_2017_4201_MOESM2_ESM.xlsx-profile_3-Gene
Genes (274): ABHD17C, ACHE, ACOT7, ACTG1, ADAMTS1, ADAMTS8, AGRN, ALDH2, AQP4, ARG2, ARMCX3, ARMCX6, ASNS, ASS1, ATP1A1, ATP1B2, AVPR2, B2M, B3GNT5, BASP1, BCAT2, BCHE, BEX1, BID, BPHL, BTG2, C1QTNF3, C2CD4B, CA11, CA2, CALCR, CAPZB, CBX4, CCL19, CCN1, CCRL2, CD93, CDCA4, CDK1, CEP131, CIITA, CISH, CMPK2, CNTFR, CPXM2, CRISPLD1, CSK, CXCL9, DCAF11, DDX60, DHCR7, DHX58, DLL4, DNAJB1, DUSP2, DUSP23, DYNLL1, EBP, EGR1, EGR2, EGR3, EHD1, ELL3, ELOB, EMP2, ENC1, ENHO, ETV7, FADS2, FAM117A, FAM167B, FBLIM1, FBP1, FGF18, FNDC1, FOLR2, FOS, FOXJ1, FREM2, FRRS1, FSCN1, FUT4, FZD7, G0S2, GBP4, GBP6, GCHFR, GCK, GFOD2, GNB1L, GPRC5B, GRIP2, GYPC, H2AZ1, H2BC5, HACD1, HDAC9, HERC5, HOXC10, HP, HPDL, ID1, IER2, IFI35, IFI44, IGFBP5, IGSF9B, IL17RA, IL4R, INKA2, IRF3, IRF7, IRF9, ISG15, ITM2A, ITSN1, JPH2, KBTBD8, KCNA5, KCNIP3, KIF12, KIF22, KLF4, KMT2D, KY, LAT2, LBX1, LGALS9, LHX6, LIN7B, LMNB1, LMNB2, LRP4, MATN4, MCM2, MCM4, MESP1, MEX3C, MIER2, MIF, MLEC, MRPL12, MRTFA, MSRB1, MSX1, MX1, MX2, MXD3, MYBL2, MYL11, MYLK4, MYOD1, NAA38, NAV2, NET1, NFKBIZ, NMI, NOS3, NPM3, NREP, NT5M, NTPCR, NUDT14, OAS2, OLFM1, PARP12, PARP14, PARP9, PBX3, PCDH1, PDGFA, PDGFRL, PEMT, PGAM2, PIMREG, PKIG, PLAC8, PLEKHH3, PLIN3, PLP2, PLXND1, PMVK, PODXL2, POLD2, PPP1R3B, PRDX4, PRMT2, PRXL2B, PSMB8, PSME1, PTMA, PTPN18, PVALB, PWWP3B, PYCARD, QTGAL, RALB, RAPGEF5, RARG, RHBDF2, RHBDL3, RND1, RNF213, RSAD2, RTN4R, RXRG, SAC3D1, SAMD9, SEMA7A, SERTAD1, SH3GLB2, SH3RF1, SHISA2, SHISA5, SIRAL2, SLC10A3, SLC16A3, SNAPC2, SNTA1, SNX15, SOX11, SOX17, SPHK2, SPOCK2, SPRY4, SREBF2, SRF, ST3GAL4, ST3GAL5, ST6GALNAC4, ST8SIA2, STMN1, SUOX, SYPL2, SYT12, TAMALIN, TAPBP, TCF15, TCF19, TDRD7, TENT5C, TLE1, TM6SF1, TMEM160, TMEM184B, TMEM219, TNK2, TOP2A, TP53I11, TP53I13, TRAF2, TRAF4, TRAPPC5, TRIM5, TRIM55, TRIM7, TRPV2, TSLIG3C, TSPAN9, TTYH2, TUBG2, UBD, UBE2L6, UBTD1, VAV2, WNT4, WNT5B, XAF1, ZDHHC8, ZFP36L1, ZMAT5, ZNF385A, ZNF451, ZNF467

Column: 12864_2017_4201_MOESM2_ESM.xlsx-profile_4-Gene
Genes (222): A4GALT, ABHD11, ABLIM3, ACACA, ACKR1, ACLY, ACOT9, ADAM15, ADAMTS20, AEN, AGAP2, AJUBA, AK1, ALAS2, AMD1, ANKRD37, ANXA5, APOA1, APOE, AQP3, ARHGAP27, ARL2, ARL5B, ASAP1, ATP10A, ATP1B3, ATP5MC1, ATP5ME, BAG3, BAIAP2, BAZ1A, BCAS2, BCL2, BGN, BRIX1, CAVIN3, CCL23, CDC25C, CEACAM16, CGREF1, CHAC1, CHORDC1, CHRND, CHRNG, CKMT2, CLPB, CLU, COX4I1, COX6A2, COX6B1, COX7A1, CRELD2, CRLF1, CRYAB, CSF3R, CSPG4, CXCL2, DCTPP1, DLK1, DNAJA1, DNAJA4, DNAJB11, DNAJB4, DNAJB5, DNAJC15, DNPH1, DPAGT1, DRD2, E2F1, EIF4EBP1, EIPR1, ENG, ENO1, ESAM, EXT1, EXTL1, EYA2, FAM180A, FASN, FCN1, FDPS, FLYWCH2, FOSL1, GALK1, GALNT18, GINS2, GPA33, GPX2, GPX8, GTSE1, H2AC19, HBB, HBEGF, HBQ1, HDAC7, HERC6, HHEX, HLX, HOXB2, HSP90AA1, HSP90B1, HSPA12B, HSPA4, HSPA4L, HSPA5, HSPH1, HYOU1, ID4, IGFBP4, IL17B, IL1R1, INF2, ITGB1BP2, JUN, KANK3, KIAA1755, KLF5, KRT19, LAD1, MAGOHB, MANF, MAP3K14, MAP3K8, MFAP2, MMP25, MPZ, MRTO4, MYL3, MYL9, MYOG, NCMAP, NDUFA3, NDUFB1, NDUFC2, NDUFS7, NDUFV1, NDUFV3, NLE1, NME1, NOB1, NPTX1, NXT2, ODC1, OLFML3, OXTR, P4HA1, P4HA2, PAK1, PDXK, PDZK1IP1, PGAM1, PHGDH, PHLDA3, PHYHD1, PIDD1, PISD, PLPPR5, PNMT, POPDC2, PPAN, PPP1R15A, PRELID1, PRKG1, PRX, PTPMT1, PTX3, PXDN, RAD51AP1, RAI14, RCAN1, RCC2, REEP4, REXO4, RIN1, RIPK2, S100A12, S1PR1, SCD, SCLT1, SDS, SELENBP1, SGMS2, SH3PXD2B, SIM1, SLC25A22, SLC25A6, SLC33A2, SLCO2A1, SNX25, SOX4, SPHK1, SPRY2, SRXN1, STC1, SYT7, TAGLN, TBX2, TCHP, TET2, TFRC, TINAGL1, TJP2, TMEM141, TMEM254, TNFRSF12A, TOR3A, TP53, TPI1, TRAFD1, TSPAN12, TSPAN14, UPK1B, USHBP1, USP28, WFDC1, WLS, WSCD1, XKR8, YOD1, ZBP1, ZCCHC3, ZNF428

Column: 12864_2017_4201_MOESM10_ESM.docx-0-Gene
Caption: the LD muscle of Laiwu pigs compared with IB × DU pigs (Additional file **10**)  The IMF candidate genes between IB × DU and Laiwu pig breeds. (DOCX 17 kb)
Genes (48): ATF7, ATP8A1, B4GALNT2, C1QTNF9, C3, CCND1, CEBPB, CREM, CRYZ, CYB5R3, DBI, DCLK2, EGF, FADS3, FAR2, FN1, FOXO1, HACL2, HES1, ID4, IRS1, ITGA3, ITGAV, KLF9, LPCAT1, ME1, NR1D1, NR2F1, NR4A2, PDIK1L, PEX19, PIM1, PLCXD3, PLK2, PPARGC1A, PPT1, PRKAG3, PRKCA, PRXL2B, PSKH1, RGS2, SH3GLB2, SIK2, SLC2A1, SNAI2, SOAT1, TCF4, UCP3

Column: 12864_2017_4201_MOESM5_ESM.xlsx-sheet_1-gene_symbol
Caption: down-regulated DEGs were found to be involved in biological process such as energy metabolism (ATP**5**)  The fat relevant differentially expressed genes (DEGs) with similar expression trend in the comparison 120 d vs 240 d of Laiwu pigs. (XLSX 12 kb)
Genes (84): A4GALT, ACACA, ACLY, ACOT7, ADM, ANXA1, APOA1, ATP1A1, B3GNT5, BCL2, C1QTNF3, CCL2, CD14, CLU, CNTFR, CYP51A1, DHCR24, DPAGT1, DRD2, EBP, EGR1, ELOVL1, FADS1, FADS2, FASN, FCER1G, FDPS, FGFR4, FOS, FOSL1, GPAT3, GPER1, HACD1, HBB, HMOX1, HSD17B7, IGFBP4, IGFBP7, ITGB2, KDR, LDLR, LSS, LYN, MAP3K8, MID1IP1, MIF, MMP2, MYC, MYD88, NCF1, NHERF1, NHERF2, NR4A1, ODC1, PDGFA, PEMT, PGRMC1, PISD, PLAU, PRXL2B, PTPMT1, PTX3, PVALB, RARRES2, RGS2, S1PR1, SCARB1, SCD, SERPINA1, SGMS2, SOAT1, SOCS1, SOCS3, SPHK1, SPHK2, ST3GAL5, ST8SIA2, STC1, TGFB1, TNFRSF12A, TNFRSF1B, TP53, TRPV2, WNT4

Column: 12864_2017_4201_MOESM9_ESM.xlsx-Sheet1-General_name
Caption: pig was 2.87% at 120 d, which was lower than that of Laiwu pig (3.5**9**)  All the DEGs between IB × DU and Laiwu pig breeds. The DEGs were screened with absolute value of log2 (Fold-Change) ≥ 1 and FDR ≤ 0.01. (XLSX 281 kb)
Genes (541): ABCB11, ABCC1, ABCG2, ABHD17C, ACKR3, ACP5, ACR, ACTB, ACTG1, ACTN1, ACTN3, ADAM28, ADAMTS2, ADAMTS4, ADCY5, ADGRL2, ADGRL3, ADIPOQ, ADM, ADORA1, ADORA3, AFAP1L2, AFF2, AHR, AKR1C1, ALCAM, ALDH18A1, ALDH1A1, ALKBH3, AMOTL2, AMZ2, ANAPC13, ANGPT1, ANGPTL1, ANXA8, AOC3, AP1S2, AP2B1, APEH, APLN, AQP4, ARHGAP10, ARHGAP15, ARHGAP36, ARHGEF9, ARMCX1, ARRDC3, ASB5, ASPN, ATF3, ATF7, ATP1A2, ATP2A2, ATP2B1, ATP5PD, ATP8A1, ATPAF2, AZGP1, B4GALNT2, BCAM, BCAR3, BCHE, BCL10, BCL9L, BEST1, BLMH, BMAL1, BRD2, BTF3L4, BZW2, C1QTNF9, C2CD4A, C3, C5AR1, CA11, CA2, CACNA1A, CALCRL, CAP2, CARS2, CAV2, CAVIN3, CAVIN4, CCDC71, CCDC91, CCL11, CCND1, CCND2, CD81, CD86, CDADC1, CDC25A, CDC42EP1, CDC50A, CDH18, CDK4, CDK5RAP2, CDKL2, CDR2L, CEBPB, CERS2, CHD1L, CIART, CISD1, CLIC4, CLOCK, CLSTN3, CNMD, CNN2, CNN3, CNTN1, CNTNAP2, COA8, COL11A2, COL1A1, COL1A2, COL2A1, COL3A1, COL4A5, CREBZF, CREM, CRISPLD2, CRYM, CRYZ, CSNK1D, CTBP2, CTTNBP2NL, CUBN, CUL7, CXCL1, CYB5D1, CYB5R3, CYRIA, DACT3, DAW1, DBI, DCLK2, DCUN1D3, DDIT3, DDT, DLC1, DLK2, DMBT1, DMD, DNAAF5, DNAJB1, DNAJC17, DNAJC6, DNM1, DPP4, DPYSL2, DSE, DYM, EBF2, EDNRB, EFNA1, EGF, EGFLAM, EIF4G1, EIF5, ELF1, ELMO2, ELN, EMG1, ENHO, EPHA2, ERVW-1, ESD, ETV1, ETV3, EVA1C, EXOSC4, EYA2, FABP3, FADS3, FAM107A, FAM111B, FAM117A, FAM162A, FAM171A1, FAM43A, FAR2, FARSB, FBLN1, FGD3, FGL2, FHL3, FLNB, FN1, FNDC1, FNTB, FOS, FOXO1, FSCB, FSCN2, FYCO1, GADD45GIP1, GDF7, GEM, GFUS, GNB5, GNPTG, GPR4, GSR, GSTO1, GTPBP1, H1-1, H3-3A, HACL2, HDAC5, HECTD2, HES1, HIF1A, HK2, HMOX1, HNRNPA2B1, HRG, HSBP1, HSD17B1, HSPA13, HTRA1, ID3, ID4, IFIT1, IFRD1, IGF1, IGF1R, IGF2, IL33, INVS, IRS1, ITGA3, ITGAV, ITGB1BP2, ITIH5, ITPRIP, KANK2, KCNA5, KCNB1, KCNB2, KCNJ12, KCNJ5, KCNRG, KERA, KL, KLF14, KLF9, KLHDC4, KLHL20, KLHL21, KLHL23, KRAS, KRT9, KTI12, LAMP1, LASP1, LHFPL6, LIMA1, LIMS2, LOX, LPAR1, LPCAT1, LRRC40, LRRC42, LRRC8C, LTBP2, LXN, LYSMD2, MAFF, MAFG, MAN1A1, MAPDA, MAPK1IP1L, MAPRE2, MAX, MB, MBP, MDH2, ME1, MED9, MEOX1, MET, METAP1, MEX3D, MGST2, MICAL3, MICU1, MMP14, MMP2, MMRN2, MPDU1, MRPL51, MSX1, MT-ND2, MT-ND6, MTHFD1, MUC1, MVB12A, MXRA8, MYADM, MYC, MYH10, MYH13, MYH2, MYL6, MYLK, N4BP2L1, NADSYN1, NDEL1, NDST2, NDUFA6, NDUFB10, NEDD4L, NEU3, NF2, NFATC1, NFIB, NKX2-1, NPPC, NR1D1, NR2F1, NR4A1, NR4A2, NRAS, NRXN1, NTPCR, NUDT14, OGN, OPTN, PADI3, PARP12, PARP6, PCDH11X, PCDH18, PCDHB15, PDE1B, PDE2A, PDGFRB, PDIK1L, PDLIM3, PDZD9, PELI1, PET100, PEX10, PEX19, PFDN5, PHLDA2, PIGS, PIM1, PKIG, PKNOX2, PLCXD3, PLEKHO1, PLK2, PLSCR2, PNN, POC1A, PPARGC1A, PPP1CA, PPP1R10, PPP1R11, PPP1R14A, PPP1R14B, PPP1R1A, PPP1R9B, PPP3CA, PPT1, PRKAG3, PRKCA, PROM1, PRXL2B, PSKH1, PTBP1, PTPRF, PTPRN, PTTG1IP, PUS3, PVALB, PWWP2B, PXDC1, RABEP2, RALGPS2, RAPGEFL1, RASA1, RAX2, RBFOX2, RBP5, RGS2, RHBDF1, RHNO1, RHOB, RIN3, RIPOR2, RIPPLY1, RNF10, RNF20, RPL12, RPL14, RPL32, RPL37A, RPL7A, RPS21, RPS23, RPSA, RRP7A, RTL8B, RTP1, RXRG, SAMD1, SAMHD1, SAT2, SCIN, SCN4B, SCRN3, SEC14L2, SEC61A1, SELP, SEMA3C, SEMA4A, SERPINE1, SERTAD1, SF3A2, SH2B3, SH3GLB2, SH3RF1, SIGLEC1, SIK2, SIPA1, SKIL, SLC19A3, SLC22A17, SLC25A12, SLC29A3, SLC2A1, SLC31A1, SLC37A3, SLC38A2, SLC38A4, SLC4A10, SLC75A1, SLC7A8, SLC8A1, SLC9B2, SMAD3, SMARCC2, SMC1A, SMIM11, SMIM8, SNAI2, SNRPD2, SNTA1, SOAT1, SORBS2, SOX9, SP2, SPARC, SPAST, SPNS1, SPO11, SPRED2, SPRY2, SRBD1, SRRM1, ST8SIA4, STC1, SUMF2, SUMO1, SUN3, SUSD4, SYN1, TAF10, TAGLN2, TBCE, TBX4, TCF4, TCHH, TENT5C, TES, TGFB3, THBD, THBS2, THSD1, THTPA, TICAM1, TMEM140, TMEM151B, TMEM41B, TMUB2, TNC, TNFAIP6, TNNT2, TOMM34, TPBG, TPK1, TPM4, TPST2, TPT1, TRAF6, TRAPPC3, TRIM11, TRIM16, TRPC4, TSC22D1, TSHZ2, TSKU, TSPAN11, TSPAN4, TTR, TTYH1, TULP4, TWIST1, TXNDC11, UBA52, UBAC2, UCP3, UGDH, VASH1, VIT, VWA1, WASL, WDFY1, WDR37, WEE2, WWOX, XPOT, YARS1, YWHAZ, ZBTB18, ZDHHC4, ZDHHC8, ZFP36, ZFR, ZHX1, ZMAT5, ZNF182, ZNF184, ZNF227, ZNF397, ZNF420, ZNF436, ZSWIM8
